Gene lists read by software from the paper's tables and supplementary files (Rummagene). Names were converted to human gene symbols, whatever the organism studied; row order is not kept.

Genes (6): NT5E, CD19, CD34, CD44, PTPRC, THY1
Column: 41598_2017_Article_803.nxml--Antibody
Caption: stem cells. BM-MNC were used to validate the cross-reactivity of antibodies listed in Table **1**  Antibodies for analyzing the cellular proteins on equine and human cellsCD105CD73CD90CD44CD45CD34CD19MHCII

Paper: PMC5429713
